Paper: PMC9757160
Gene lists read by software from the paper's tables and supplementary files (Rummagene). Names were converted to human gene symbols, whatever the organism studied; row order is not kept.

Column: Table_3.xlsx-1574_DEGs-1574_DEGs
Caption: In the discovery dataset, 157 genes were identified as DEGs ( **Table S3**)  Click here for additional data file
Genes (1560): CREB3 CLEC16A ITGA3 ZNF484 MCEE NXF1 ATP6V1G1 LIMK2 INTS15 DAPK1 COPB2 HS1BP3 SYAP1 APLP2 TXNL4B SSH3 PPP2R5A EWSR1 TKT PHF5A TALDO1 AP1G1 PPP1R10 RNF24 ERLIN1 RPS19BP1 ST13 NUCB1 MRPL54 ZNF175 ALDOA MDFI PGAM1 CHST13 NLRP3 EXOC3 WDR36 YWHAB SVIL UBAP2L ZNF792 NUB1 MAPK1 SYS1 SLC7A7 SUV39H2 MRPS33 AK5 SLC25A5 DNASE1L1 FOLR3 FLOT2 OSBPL9 ARHGAP25 NPC2 TMEM39B ABHD10 ATP5IF1 PRKAA1 IGF2BP3 IWS1 ANXA2 PAQR8 MBD1 RNF130 CTSZ TAF10 PIK3R1 RBL2 TBC1D2 ENO1 SEMA4D COX7A2 CUEDC2 TCF12 NCOA6 PRKAB2 CDIPT ATP13A1 TMEM41B SMARCE1 GAS6 SLC25A1 HLA-B ENTPD4 MYH9 ARCN1 GRPEL2 EIF4E2 TRIM4 RSPH3 NCOA5 TCEAL8 SAMM50 OSCAR RPL39 CD300C CLIC1 MTMR14 YWHAG BIRC2 PDK3 PSG9 GNPTAB PCDHGA10 CREBBP HBM EPN1 GFRA2 BCORL1 PLXDC2 CD14 MANSC1 SNTB2 MT2A CFH TMEM69 ARID3A DYNLT1 PPP3CB DYSF UTP11 TMEM88 STBD1 HINT1 COMT UBE2G2 NRIP1 COL8A2 BARD1 RBM12B DENND1A DDX19B KLF13 COQ10B ASGR2 ADRM1 SELL NFE2L2 TMEM131L ZNF598 HNRNPD DARS1 ATP5MG EXOSC10 MIER1 TMEM184B KIF13B N4BP1 CNBP RPS15A ATP6AP1 PPP2R5E NIBAN1 ADA2 VARS2 ASXL2 DELE1 BORCS6 MYO5A CD52 UBL5 PHF12 PLK1 DECR1 NDUFB6 BRD8 PAK1 PSTK SCAMP2 NPLOC4 GMDS TMBIM4 STIM1 TMEM175 RPL41 CYB5B STAMBP ITGAE HCST NDUFB7 P4HA1 DPEP2 NFIC PCDHA5 KLF6 ZNF740 WDR7 LDHD CHCHD1 TRIM2 U2AF2 PLXNC1 MID1IP1 LTBR TNPO3 IFI27 ITGA5 CALM1 OAZ3 NKAPD1 AP3M1 UTP3 CANX PACSIN2 RCOR3 MDH2 C9orf40 ADGRE2 AP1M1 PRPF40A CBFB PCMTD2 RAP2A ANP32A GZMH PDE4A FBP1 SEC16A SIPA1 AP3D1 ATP5ME CNNM2 MYBPC3 CHD1 RCN3 DSTN CD4 CALR DMAP1 TM9SF3 TRPC5 ATN1 AP1B1 MTMR3 LMAN2L MDC1 BID H2AJ TXN TMF1 PTPN11 PRSS35 MTF2 BABAM2 ATG4B CCT8 TMEM131 ARAF UBE2D2 MCAT SETDB1 SOCS1 OBI1 PFN1 EIF3F PAX7 TRPM6 GYPE CFAP68 SLC38A10 API5 TSC1 POM121 IFITM1 AP4S1 FCGRT RRAGA VPS4A CNOT2 ATP5F1A TMEM97 TPR TOP1 IMPG2 ODF2 PTPRCAP SMARCD1 ARFGAP2 GATAD1 COPE CREB3L2 EIF4A3 MRPL11 KPNA6 TMED4 TSC2 SHROOM4 GANAB TMEM43 ALOX5 KIFC1 CLDN18 POLD4 SPOP PARVG SSH1 RASGRP2 EIF1AY SCAP PIAS4 SLC49A4 SLC25A3 CSNK1E LITAF RAPGEF6 TAGAP CKAP5 COL25A1 TXN2 PELO XAF1 FCN1 VAMP1 RBM17 RAB3IP TXNDC12 METAP2 ZSWIM1 LTBP3 CSNK1D ATP6V0A1 SELENOW CLDND1 CHCHD3 NCSTN HERC1 FSCN1 SLCO3A1 RARA SLC38A12 DAGLB CHST12 ARF3 TIMM8B SYTL2 GCLM SAMD9 SEC62 KPNB1 AP1S2 XRCC5 UBE2Q2 RPS14 MRPL46 NPHP4 MRPL17 KPNA3 ATG7 RELA SLC43A2 ARL16 PTDSS1 MAP4K4 RHBDD2 ZNF805 MAGEA6 ADAM8 RWDD2A ITPKB ZNF614 CNOT6L PLEK KRT10 DDX55 FFAR2 RASGRP3 GORASP1 TYROBP SCYL1 RNF10 IGFBP1 BICD2 HERPUD2 RALY C10orf88 TLE3 COX7B DMD SCML2 KCMF1 NUP50 LY6E CORO1C SDCBP RARS2 MTHFR SRRM1 NOD2 VPS37C TRPC4AP VIRMA USP10 PIGC VPS8 ASGR1 COPS4 COX6C TUBB USP21 FASTKD5 TDP1 ATP5MJ EMG1 FTH1 CXorf38 FGA MRPS21 CSTB SNX27 CD33 SLC9A1 GMFG CWF19L2 BBLN RPL7 PSMG2 PAIP1 CDC42EP2 SDF4 SPG7 MAN2C1 DGLUCY MCTP2 REPS2 NDE1 ZNF319 TST DNAJC8 SORL1 TOP3A ATP6V0D1 TIMP1 UQCRQ MAN2A1 NDUFA13 PFKFB4 SPEN TSPAN31 ZFAND2A PTPN1 ISCU EXTL3 COASY PCMT1 PEX16 UBE3C MKNK2 ZFP90 TXNDC17 PHF21A MRPS22 TIGD6 GTF2H4 UBE2N LILRA2 PLEKHG3 ZNF706 SNRPD2 PLCG2 CNOT10 MYO18A DNAJB9 COX7C USP32 TMSB4X KLRF1 SUPT16H CLCN7 CRIPT SLC15A3 DPY30 SORCS1 MMP9 FASN MBOAT2 CACNA1E TOMM22 SF3B4 MRPS28 BCKDK PTGFRN NOXO1 FAM76A TRPC7 POLG PRCP VPS37B UBR4 IDUA IL10RB AURKAIP1 FH PITRM1 FAM120B ACP3 ARHGAP1 ZNF160 CAMTA2 PECAM1 BAALC MRPL20 KIF2A EIF3A SIRPD TNK2 CHUK SSU72 MRPS18C DNAJC15 TMEM203 TRAP1 RPGRIP1 BIN2 ART1 ATP2A2 ADM RAB40C SERPINA1 NRK STAT5A ZBTB33 MRPL42 MAPK14 ACOX1 ULK1 ATG12 IGF1R XPO1 REXO4 ARSA FCGR2C ZBTB9 UHMK1 SUB1 RAC2 PIGT ZNF513 GLUD1 APP AXIN1 TMED2 DVL3 SRPRB PDE6D USP5 LSAMP NOTCH1 ATP6V1H CUEDC1 SKIC2 LHX6 TMEM50B LNX2 ELK1 DCTN4 KCTD5 HNRNPU SLC16A5 APPL1 BRD3 RPS18 VDR CACYBP PTGR3 XAB2 PPHLN1 PTPN23 SHOC2 MGRN1 GEMIN6 MYADM TRIAP1 GTF2F1 RNF181 ZNF526 ATP5PF PSD4 NDUFB2 WHR1 CFAP418 COXFA4 SCPEP1 HERC5 UBQLN3 IFI6 PAAF1 LYRM2 SPSB2 TGFBI MYL6 TAF15 ACAD10 GSTCD BTN2A1 COX18 GBP2 NUP43 RPS12 EML3 NUAK1 CAPN1 RPS29 CDH2 MRPL21 QRICH1 WFS1 ST3GAL1 RMC1 SERBP1 DENND2C RAP1B DPYSL2 CCDC43 LHFPL3 CAMK2G SRRM2 PGM1 RPL9 ZNF641 BFAR SMARCB1 VSIR STAT3 ADD1 CD47 TXNL1 TFAM ITGAX NAALADL1 SULT1A2 EMILIN2 STAT6 MYO1G ZCCHC8 MRPL22 ASH2L COMMD6 MAGEL2 KATNIP GRB2 PSMB5 TBCB CCDC89 SPIRE1 ABCC5 CFP C1orf35 ATG4A MRPL13 EIF2B4 FZD7 NCAM1 RNF11 TNPO2 CCDC6 NGRN IK SLC33A2 PRPF31 WDR41 PANX2 CEPT1 COQ9 APTX PGLS ARHGEF18 QPCT UBE2L3 APBB1IP CARHSP1 MGAM COL7A1 RPS17 ACO2 PHPT1 GPC6 RPA3 ABHD6 SNX5 CCM2 HDDC3 PABPC1 COPS8 ARHGEF12 GFM1 IGHMBP2 WIPI1 C1orf52 PUM2 SAP130 HIP1 BRWD1 EOMES CDC14C RBX1 CCDC14 RPS21 SMARCA4 TMEM9B CSE1L CHRNA5 SRP19 PADI4 AP4B1 RANBP3 NDUFS3 USP26 KCNH3 CKLF TIMP2 EIF5B PACS1 ZNF320 MEP1A NCF1 ZNF627 LARP4 PSD3 SGSH SYNE2 INTS3 ZMAT2 CARS1 SPG21 UBE2Z CBL CTSD VAMP7 CNIH4 ALDH2 ZNF22 CADPS SP110 STARD7 SH2B3 EPC1 RFX1 SLC11A2 ITGB1BP1 TMEM267 TPCN2 ERH CFHR2 FNBP1 LILRB2 ZYX ZNF787 OSBP LRRK2 ECPAS UBE3A NUDT2 ACO1 MAN2B1 RPAIN GNAS B4GALT1 MANBA SGSM1 FAM110A LIN54 NDFIP1 STAB1 LSM7 OR2H2 CHD9 ICAM3 CYBA ZIM3 SLC75A1 CDC23 NDUFB3 ILK AHCYL1 MRPL40 DLX3 ZNFX1 IRAG1 VDAC1 LMO4 ABR LRCH3 SFPQ TSC22D4 LSM1 ARHGAP30 DNASE2 MYNN DGCR2 RASGRP4 SIGLEC5 CA1 MCRS1 TOR1A MTF1 TRAM2 SALL3 CYP11A1 RPS10 RANBP1 PLAUR PEX19 NUP62 SEC23B IMMT TRAM1 TMEM141 B4GALT5 LCOR MTHFSD GPBP1L1 CCDC97 ERGIC3 SERP1 GPM6A TIMM13 BRWD3 DOCK5 DENND4C NAP1L4 SEMA4A F11R SBF1 MAP1S SP2 SP4 ZNF446 RALA FOXRED1 SNX1 DUSP19 MYO3B MEA1 NTSR1 MICAL2 ASPSCR1 SEC22B MAST2 BNC1 DHRS12 HAX1 PICALM TNFSF15 RHOBTB3 IL1RN GAB2 ZC3H18 TBPL1 FKBP8 RCBTB2 CRTAP CLN8 TNFRSF1A DOCK2 GHDC PSAP CSTF2 GNAI2 NIPA2 RPS27L CTNNA1 LRRFIP1 HACD1 MPDU1 CASP9 ACVR2A S100A4 CHFR WDR37 SCRN2 GAK DOK3 TM9SF4 CBLB TRRAP AHCYL2 JAK1 CAND1 PARP4 RTEL1 PIP5K1C CHMP2A MIS12 ARHGDIB DYM ANKRD39 ARPC1B GKN2 SNAPIN MAGT1 MRPS23 SLC25A44 STARD10 ST14 NAGK MAP3K3 KLRD1 MIF4GD PITPNM1 E2F6 LAMP1 ARL8B CSNK2A2 PPP1CA HMGCR ADIPOR2 RHEBL1 PDSS2 FAU PTPN4 MON1B UBP1 ROPN1L ZNF3 SLC4A7 HIGD1A ZNF585A FGD3 VPS25 CAPZA1 BLCAP GZMA PYGL AK3 UBQLN1 MFSD1 SOD2 RAP1GDS1 MEFV RNF44 EIF3M RAB11A PFDN5 DHX8 TERF2IP LEPROT RAC1 GAS7 GADD45GIP1 POLR2A SLC30A9 MYO7A RAB6A PTGES2 HLX MNDA C11orf24 PDCD6 RBMX2 SLC11A1 ZNF577 ACAA2 RPS15 STYXL1 EPSTI1 ZNF451 WDFY1 ERICH1 WAS PPP2R1A SLC2A4RG GSTO1 SPTAN1 ZFYVE21 GADD45B ZNF557 AKR1D1 PGRMC2 PLOD1 KRTCAP2 LYN MAN2B2 KLHL9 BRPF1 RPAP3 SET ELAPOR1 HOPX CHML AP1G2 FAAP100 TLR1 VPS29 MAPK3 PTK6 TRIM8 PIK3CD PDS5A SYK MRPL50 STAT2 H2BC12 PRDM4 NDUFA1 NDUFA7 PRKCE NLRX1 SLC25A11 S100A10 ZNF341 ALPL SPA17 ARHGAP9 DNAJC5 MGST2 ANGEL2 MBNL1 KEAP1 PAPOLA DSCAM GIT2 PANK2 APEX2 PPP2R2A TBXAS1 ATP6V1D RENBP GRN TMEM9 BASP1 TAPBP GHITM RPL35 MARCKS RGR CORO1A PTPRN ITGB2 CYBB PHKA2 RNASE3 GATAD2B SETBP1 HERC6 ECH1 LANCL1 RXRA TOM1 TDG USP14 ABCB7 ZBTB44 AKAP13 RPL27 RAB11FIP1 GTF3C5 DNAJB12 NLGN3 CCL20 NECAP2 BOLA2 LRP3 UBL3 GPR156 ZNF93 TOR3A UGDH SPAG7 RPS24 ACAD9 FAM111A MARK2 CISD2 NEK6 RRS1 RFESD TNRC6B CD300A NBEAL2 SPHK2 GFOD1 RBM15 RPL11 NDUFS4 EIF5A VIM CAPN2 PSMB2 TICAM1 PEX11B PRMT1 CAPZA2 ERMP1 ANPEP C4orf33 NKX6-3 GALK1 COQ5 CALU TCF25 PDCD7 GPD1L COX6B1 AUTS2 CD99L2 DDX18 ELMO1 PRKCD NAPB ABHD5 TMEM177 VNN2 YJU2B DDX46 PTPN6 CD37 TRO GNPDA1 CDC5L TMEM126A SH3GLB1 DCTN1 FAM50A ANKRD11 DCUN1D5 EFNB2 MACROH2A1 PPM1G N4BP2 KIAA0513 HSBP1 PPP1CB ZBED1 PHC2 YME1L1 EIF4B UBN1 TMEM126B DPM3 RRP12 MRPL36 FIS1 HMGCL DHRS1 TRIB1 NDST1 APPL2 HM13 XKR6 GLOD5 TRIM13 SESN1 RCN1 ERO1A ARHGAP4 NUFIP2 PCDH9 XPC MAPK8IP1 FBXW5 ZMAT1 ZBTB17 NDUFV1 ECE1 SLC23A1 RPS9 ALKBH7 EEIG2 LYZ SF3A1 ZC3H3 TUBA1A HTR7 C5orf15 SF3B2 RAP2C TMCC2 BICRA GMEB2 UBA6 ADM2 FAM234A STK40 PPP2R5C OGFR NADK TMEM87A SEPTIN4 NCOA7 CPSF1 FMNL1 RPUSD3 IKBKG ZMYM1 KIAA1191 TARDBP CST3 SS18L2 SRP14 TMEM101 PDXK USP3 GABARAP ADPRH ZNF362 DBT DHX35 SEC14L1 NDUFV2 KATNB1 SNRPB TAPBPL IL16 TRAK2 MRPL15 TMEM181 PAF1 OSTF1 PILRA HARS2 RHOG DHRS7B ISG15 HRH2 HPS6 EIF2S1 STX16 PPP1R15A SFXN4 IDH3B LASP1 PHF2 POLR2H DDX1 SLC2A11 TRIM68 SLC35A1 AKAP7 LCP1 NSUN3 ISG20L2 TBC1D16 S100A9 RPL26L1 TMEM14C EEF1D HMOX1 ARMC1 XRCC6 MED12 RUNDC1 RTRAF SELENOK CNOT6 SIRT7 CORO7 AFAP1 SSR1 RBM42 ADISSP RPL31 PJA2 HSCB ATP6V0B HSPA9 CHD8 IMPA2 PPIE TDRD1 LCP2 TMEM138 SIAH2 TPP2 LSM14A VPS33B PSG3 RSPO3 FCGR2A DYNC1H1 OAS2 TTLL4 DHX16 TRIM24 WASL LMOD3 SLC36A4 CAPG AP3B1 RBM33 GTF3C2 PCF11 SUPT5H UBAC2 LRCH4 NF2 CMTM7 RIPK4 ZZEF1 EFR3A KIAA0408 AMD1 ZNF786 ARHGEF11 MEF2D TBL3 FOXO1 TIMM17B ST3GAL2 DUSP22 ZNF468 USP24 IFI16 SUCLG2 YPEL5 BBX DYNLRB2 CAPZB TOMM70 ITM2B DDX50 THADA SGSM2 DLST CDC123 RPS27 IKZF1 BPTF FPR1 RNASET2 CKS1B ATAD1 ANXA5 BLOC1S1 PSMG3 NAMPT TBC1D15 CAPNS1 S100A11 POGK IL17RA RASSF5 NBPF20 CIAO2B MAP1B COPB1 PRMT2 ZNF564 ACBD3 RBM10 HBE1 CRTC1 EGLN1 LCMT1 PHAF1 RNF103 HSD17B11 METTL3 TUT7 MMP25 IFIT5 ZNF442 NUCKS1 MAT2A RNF128 WDR1 TRIM26 SERPINB8 NIBAN2 CTDSP2 WDR44 TLR6 EFTUD2 CKS2 CDC42EP4 LRPPRC PRDX3 PRDX5 MAP1LC3B S100P CHD4 SLC26A8 ZBTB24 STING1 SPIN1 NIP7 EPHA4 ADGRE3 NHERF1 SLC27A4 EIF4G1 SLC7A5 THOC5 GLMP NUDT16L1 ADAM19 ZDHHC8 SYN1 NCF4 NCOR1 SLC30A7 SURF4 FAABTP IKBKB DBI PDE12 TUBA1C PPARGC1B TCIRG1 GRSF1 STK38 BCL11A KRT6B SLC35D2 ZNF615 RPS4Y1 ZNF394 CSK ZNHIT1 TRAPPC5 GPAA1 PMPCB EIF5A2 LILRB3 CSAD GPR132 GCC1 USP37 PPM1K ATXN10 NUP85 RALB DORIP1 CFL1 PODXL2 TLN1 ZNF26 UTP6 TMEM123 TJAP1 ARHGDIA ITGAL CNNM1 EHD1 GFI1 PGD MS4A6A ZNF600 UNC93B1 RGL1 AAK1 DEDD CLTA DNAJA2 CR1 CAST PUM3 CEBPG TAPT1 MRPL14 ARNT CREB5 RBIS NR2C2 RAB35 TAF1C VPS52 KLRG1 TRAF6 DNAJC7 CEP350 ZDHHC7 TUFM ACTB SDHA SLC12A9 CRISPLD2 IL6R SRP72 RNF216 NTS FYTTD1 HEXB EFHD2 YIPF6 NUDT1 TERF2 SLC6A12 SMUG1 IDS PLCB2 CLP1 TOMM40 SEMA4B SH3KBP1 SMARCD2 TAX1BP1 C15orf40 FRAT2 COX6A1 BCAP31 ARF4 RCVRN MBD6 DPH3 SDF2 PITPNC1 YIPF3 RAB2B HMGN4 ANKRD33 GLRX GOLM2 GGA3 ZNF467 RPL30 PDPR FBXW8 ANTXR2 LSM3 MAST3 CCT7 DPH5 AKNA RWDD1 NOL12 ADGRF3 SAFB2 DPF2 CBX6 FLII PARP12 OXA1L DHRS7 ATP6V1E1 THAP12 AZI2 GSN PSMA5 SH3GLB2 LAPTM4A SNRPG COPS7B SMARCC2 ZNHIT3 ACACA WDR6 NFKB1 EIF2S3 CBARP DNAJA4 TYW2 LEMD3 ACTN1 CYRIA CPVL GPSM1 RSBN1 HMGA1 TRIP12 VCF2 TRAF7 NEO1 SLC25A23 TFRC ESD HERPUD1 GZMB DAP ZCCHC17

Column: Table_3.xlsx-1051_Immune-related_genes-1051_immune-related_genes_were_selected_by_searching_the_GeneCards_website
Caption: In the discovery dataset, 157 genes were identified as DEGs ( **Table S3**)  Click here for additional data file
Genes (1005): CD69 F5 SLC30A2 CD96 ZAP70 CLEC7A SETX HIRA PIK3CG EBI3 TYROBP CCR6 ARVCF ITK LYZ EPX ADRB2 CD244 IL18R1 GP1BB MDM2 HLA-DPB1 CD59 IL17RA PPIA HLA-DMA ANKRD55 BMP6 CD2 TNFAIP3 VWF BCL11B MYD88 CD84 CD55 RET IL33R PIK3CA IL6R DOCK8 RIGI IL6ST FCGR3B SPINK5 CCL7 ITIH4 TRIM5 CD19 PRSS2 CARMIL2 TEK RAF1 PLP1 CCL18 CTSA INPPL1 TGM2 GNLY ETS1 MME TNFSF13B VDR TCF3 PMM2 ALG12 IKBKE TFRC SNRPN CHAT ITGAM SEC24C PYCARD COPA GFI1 BPIFB1 ELN IRF2 VEGFA IL17F NLRC5 CD3E CASP10 FYN MAPK14 MYO5A DNMT1 HRAS SH2B3 ITGB1 RBCK1 CHEK2 DPP4 TICAM1 CYP21A2 SBDS CFHR4 SKIC2 ADIPOQ TBX21 TXK TTN CYBB DKC1 CD4 PRPS1 HLA-DRB5 CTSC IRF7 TPMT CIB1 CXCR1 CSN1S1 IL1A IL4R CD274 CORO1A MX1 LGALS3 IFNAR2 RASGRP1 CCND1 CXCR4 SIRT1 CCR5 MPZ STAT1 APOBEC3G INS POU2AF1 TRAF1 BANK1 CA2 ARPC1B PSMB8 RNASEH2A TGFBR1 PEPD MAPK3 DSG1 BLM HBA2 JAK3 IL2RB LEPR IRGC IL33 CCR3 SMARCA4 CD1D UNC119 FCGR2B CD247 SETD2 HLA-DMB TNFRSF4 CR2 MYH7 CDH1 KIR2DL3 CD9 FGA KDR FLT3LG IRF8 BRCA2 BTNL2 CXCL2 RIPK1 TNFSF10 PRL SOS1 CLEC4D NFKBIL1 AKT1 TRIM22 CXCL12 FERMT3 NCAM1 SELP XIAP VIP TRAF3IP2 PTEN CXCR2 LYN ITGAE CCR7 FGFR1 ICAM2 MMP2 FCN1 HLA-DPA1 FCER1A IL21R KIAA0319L PRDM16 CFHR3 KCNJ11 CLEC12A IFI16 PRG2 BLOC1S6 CARD11 INPP5D B2M NBN BACH2 MAVS CD70 MAP2K1 CD28 LCN2 MICB MMP9 TNFRSF1B MASP1 IL22 IL2RA CSF1 AIRE SLC25A1 PRDM1 CALR EP300 NEB IL1RAPL2 AGPAT2 TPO SKIC3 FGF8 ACTB ERCC1 BCL6 C4A TNFSF11 MADCAM1 TNFRSF13B MC2R IRGM CCBE1 CCR4 KRT18 IGF1 CD14 PLA2G2A IFNL3 RNASEH2C WAS PIK3R1 KITLG SP110 S100B PRODH C1QB OTULIN CYBC1 FCAR SLPI CHD7 ANXA1 G6PD IL1R1 ITCH HLA-DOB RAPSN CD81 GNAS IL4 CSF1R GRB2 MMP1 ANXA2 PTX3 ERAP1 PXK CD36 FCER2 RO60 ICAM1 LBP CSF2 CDK4 IL11 PMP22 GP1BA LEP ITGAL TAP1 HCK TPP2 PLG RFXAP LPP USB1 CCRL2 XDH FAS CD27 UNC13D PLA2G7 HLA-DRB3 MTOR PTPN2 APC CR1 PGM3 TRB TLR7 NOS2 NRAS RFXANK IFNGR2 STAT3 PCCA C8B CDSN C3 MAP3K14 HLA-A ICAM3 IL21 PRKDC SOCS1 CXCR5 CAMK4 CD5 CLEC4C CXCR3 SST CSF3 FCGR1A TERT IFNG C7 JAZF1 SLC7A7 IL18 IL12RB1 NLRP3 IL19 ACP5 ALOX5 C1S FANCA SERPINA1 IL5 TNFRSF8 RB1 LAMB2 LRBA SERPINA3 POT1 AGRN IL7 HLA-DRA PF4 DNASE1L3 TLR2 KMT2D DCLRE1C CD163 ALK IL1RN XPA ABCB1 LIF RAG2 CD48 VCAM1 IL12B USP18 ERCC2 HK1 APOA1 RELA POLR3A PECAM1 AICDA MICA KIT SPN MAN2B1 TMC6 IGH TGFB3 IL27RA HIF1A S100A9 CCL3L1 CTLA4 NF1 LY96 ERCC6 PIK3CD CCL19 NOD2 EDAR CFH MVK KRT16 SELL MCL1 ATP6V0A2 PTH TNFRSF18 TLR10 NLRP12 C1R THPO TRAF6 UBE2L3 IL36RN MET ESR1 CFHR5 NCF1 CSF3R LTA UMPS RAG1 CD83 NOTCH1 C8A REL NPM1 CTSK RNASE3 CDKN1B RAC2 CASP3 CFB IL15 IL12A BTLA SLC46A1 CLEC4E SMC1A PDCD1 S100A12 AKT2 NLRC4 CCL20 RNASEH2B EPHB4 TNFRSF17 TTR PIEZO1 KLRD1 MAPK1 IL10RB LTF CASR IFIT3 CRP CD79B SUOX DEFB1 CD46 TRIM56 KRT17 SYK NR3C1 TMPO RFX5 RTEL1 CD8A ANXA5 C1QC CAV1 KDM6A CDC42 APTX PRKAR1A SLC35A2 ASAH1 MEN1 MOG LCK BRCA1 NSD1 STXBP2 IGF2R CHD1 IL3 TIRAP TNFRSF25 WT1 ARG1 NOS3 GATA2 CXCL8 MECOM RSAD2 CD86 GAD2 BIRC3 NCF2 UFD1 STUB1 ICOSLG NFE2L2 RPS14 PPARG ZNF627 RNPC3 MAPK10 TLR3 SIGLEC5 IL9 IL17RE CD52 DNASE1 IFITM3 TAP2 STIM1 CD1A APOBEC3F NPHS1 GDNF HELLS IDH2 COMT HLA-DQB1 TOLLIP RORC EDA PLCG1 HLA-DRB4 C9 MMEL1 BPI TLR1 NKX2-5 SMARCA2 IL6 HBA1 CD80 BST2 FADD GATA1 CX3CR1 PIK3CB PADI4 MASP2 SELE FHL2 CCL17 CP BLNK SH2D1A HAVCR2 IL10RA TBK1 IRF2BP2 ORAI1 PML HSPD1 AP3B1 LACC1 CASP8 POMC FGFR3 CREB1 TSLP SPP1 IKBKB LBR ELANE ERBB2 IRF4 DNMT3B FOXC2 MIF THSD1 ICOS C6 BCL10 CBLIF C4B_2 CFTR CLEC6A BRAF XRCC6 IRAK4 ITGA2B CYLD PRKCD HCST XRCC5 AIM2 TNFRSF11A TNFRSF14 ITGAX LIFR GPT P2RX7 ERVW-1 CLEC16A ITGB3 C5 IL32 IL17C GZMB DEFB4A SP1 DOK7 CFLAR MBP PTK2B KRAS FASLG VEGFC FCGR2A CAT HLA-DQA1 F3 CXCL1 CHIT1 MPL ITGB2 FOXN1 MEFV MALT1 CX3CL1 ADA CDKN2A IFI27 KLRK1 NUP107 ACD TGFBR2 TNFSF13 TINF2 NLRP1 PARN CCL21 CACNA1C CCR9 IFIH1 C1QA PI3 SMARCAL1 ALPL FGF2 FOXP3 CFI GAPDH PTPRC GH1 BLK SLC39A4 IRF3 S100A8 MRAP PSTPIP1 CD160 CNR2 RIPK2 MAGT1 DOCK2 TRAF3 MECP2 IRF1 ENPP1 TPI1 F8 IFNB1 ZBTB24 TTC7A UNG MERTK HLA-E CARD9 CD40LG TRA NHEJ1 CD34 CYBA CREBBP RPSA MSH2 CCL27 ENO1 INAVA CD79A SMAD4 IGLL1 HSPA4 PMS2 IL18RAP EIF2AK2 FLT3 TXNRD2 WIPF1 CRKL IL10 EPG5 DGCR2 IL13 FCN3 IDH1 KLHDC8B SLC29A3 NSD2 MUSK TNFRSF11B GZMA CXCL13 PRKCE CD276 RREB1 ALG1 CBL CFD CASP1 TSC2 C4B FCGRT KLRC2 IL16 IRF5 HBB IL17RC TASL CTNNB1 SLC22A4 IFNA2 ACE STAT2 SERPINE1 CASP9 ENG KIR3DL1 TCF4 IL17A IL23A KLRC1 TSHR IL7R CGAS IL2 CD44 TBX2 CD33 RAP1A COL2A1 CCL22 CD1C THBD PRF1 CFHR2 RPS19 LY9 RAB7A TET2 STAT4 STAT5A KRT1 TLR9 IGF1R NFKB2 IFNA1 GATA3 MAP3K7 PRKCQ TREX1 PTPN11 MS4A2 TNFRSF13C LYST NTRK1 TGFB2 SLAMF6 CTSG IL23R TNFRSF10A RAD51 GJC2 CFP NUP133 NOD1 RAC1 CCL26 CD38 IKZF1 CCL4 LRRC8A ISG15 BCR AGER LIG4 HPS1 DHX58 RBPJ EGFR CCR2 CD7 SMAD3 CD209 OCLN TLR8 LCP2 BCL2L1 MUC1 APOE NGF AP1S3 H2AC18 LOC102723407 STX11 FCGR3A CLU NFKB1 LILRB3 NEU1 C5AR1 ITGA2 MYO9B APOH TNFSF4 SFTPD NFATC1 GUSB CSK IFNGR1 JAK1 PSEN1 CAMP XRCC4 TGFB1 TIMP1 GJA1 NCF4 IRAK1 UNC93B1 FCN2 CD22 JUN MAPK8 MAP2K2 FOS STAT5B F2 IL31 LILRB1 PDGFRB NFKBIA BAX RELB FCGR2C ALB HLA-B PDGFRA SLC11A1 FLT1 GINS1 KMT2A TREM2 TNFSF12 STAT6 FLT4 HMOX1 HFE PTGS2 ATG5 ADAM17 LILRB2 IKBKG RAB27A MRE11 TNFSF15 LAT TCIRG1 PNP CCL11 IFNAR1 CD3G TBX1 HLA-C TLR5 JAK2 COL17A1 SAMHD1 SLAMF7 OSM TNF CIITA TAPBP CD40 HLA-DRB1 EGF TYK2 TNIP1 TP53 PRTN3 HSPG2 STING1 HMGB1 IL25 IL12RB2 SRC CRH GBA1 KRT14 TF HSP90AA1 CHUK PMEL CCL5 OAS1 IDO1 TG FCRL3 HLA-DQA2 HLA-G NCOR2 MMP3 AK2 PSMB4 DGKE CD3D MBL2 SIGLEC10 ADA2 CYP27B1 CD68 HLA-F SLC17A5 ABL1 RNASEL ACKR2 CD24 CLEC4M IL2RG MST1 CTPS1 RHD PLCG2 VAV1 CCR1 KRT8 CTSB CCL2 TLR4 PIGA HAMP BTK SLC35C1 CD58 IL36G ATM DNMT3A MS4A1 TLR6 HLA-DOA PSMB9 CXCL10 DGCR8 LGALS1 IRF9 PGM1 CDKN1A TEC APRT IL1B FANCD2 CCL3 PTPN22 IRGQ ADAR FN1 ADAMTS13 GZMM BIRC2 GPI MPO CXCL11 FLG F2RL1 BCL2 MYC SLAMF1 TOP2A SSB DEFB103B MSN NFATC2 TRIM21 TNFRSF1A SERPING1 CCR8 HSPA5 TYR C2 CXCL9 SOCS3 DDX41 CHRNE HP IL27 PVR IL18BP IL37 ITGA4 BRD4

Column: Table_3.xlsx-140_intersecting_genes-140_genes_were_identified_as_prognostic_immune_genes_through_the_intersection_of_DEGs_and_IRGs
Caption: In the discovery dataset, 157 genes were identified as DEGs ( **Table S3**)  Click here for additional data file
Genes (140): BIRC2 STAT2 IL10RB GFI1 SIGLEC5 GZMA ZNF627 RAC1 ICAM3 RELA CREBBP SH2B3 PRKCE FCGR2A ALOX5 TIMP1 IFI16 KLRD1 COMT STAT3 VDR CFHR2 PLCG2 ALPL SYK FCN1 MAPK14 ENO1 SLC7A7 RTEL1 PECAM1 XRCC6 TPP2 TLR1 PADI4 TCIRG1 CCL20 LCP2 IKZF1 CORO1A CD4 ISG15 MAPK3 NLRP3 FGA CYBA DOCK2 HMOX1 IKBKB CASP9 ITGAL TNFRSF1A IGF1R CD33 ANXA5 TSC2 CSK STAT5A FCGR2C TAPBP RPS14 GRB2 CYBB ITGAE JAK1 RNASE3 SLC25A1 CHUK AP3B1 ITGB2 LYZ MYO5A PIK3CD STIM1 NOTCH1 CBL XRCC5 DGCR2 LILRB3 CD14 APTX IL17RA ARPC1B PTPN11 IKBKG TFRC GZMB CLEC16A LYN CALR PIK3R1 HLA-B HCST SOCS1 FCGRT TLR6 UNC93B1 WAS SP110 MAGT1 IFI27 TRAF6 NOD2 MMP9 NCF4 TYROBP CFP IL6R MAPK1 IL16 TICAM1 NFKB1 ACTB CFH RAC2 NCF1 SKIC2 SMARCA4 CD52 NFE2L2 STAT6 ANXA2 SELL PRKCD UBE2L3 S100A9 MEFV SLC11A1 NCAM1 CHD1 TNFSF15 MAN2B1 CR1 PGM1 LILRB2 ITGAX IL1RN GNAS SERPINA1 ZBTB24
